Paper: PMC5281554
Gene lists read by software from the paper's tables and supplementary files (Rummagene). Names were converted to human gene symbols, whatever the organism studied; row order is not kept.

Column: fimmu-08-00052.nxml--Gene
Caption: sequencing for a screening panel of “common variable immune deficiency (CVID) candidate genes” (Table **3**)  List of variants in coding regions detected by using next-generation targeted sequencing on genomic DNA extracted from peripheral blood before the alloHSCTLRBARIF1CD86GATA2TFRCTNFSF13TNFSF12-TNFSF
Genes (6): LRBA, GATA2, TFRC, TNFSF13, CD86, RIF1
